Gene lists read by software from the paper's tables and supplementary files (Rummagene). Names were converted to human gene symbols, whatever the organism studied; row order is not kept.

Genes (1245): AAAS AAMP AASDHPPT ABHD14B ABI1 ABRACL ABRAXAS2 ACAA2 ACAT2 ACOT1 ACOT7 ACOT9 ACP1 ACTA1 ACTA2 ACTB ACTC1 ACTG1 ACTG2 ACTL6A ACTL6B ACTR1A ACTR3 ACTR3B ADH5 ADK ADPRS AGK AHSA1 AIMP1 AIMP2 AIP AK1 AK2 AK3 AK4 AKR1A1 AKR1B1 AKR1B15 AKR7L ALDH1A2 ALDH3A1 ALDH3A2 ALDH3B1 ALDH3B2 ALDOA ALDOC ALYREF ANKMY2 ANP32A ANP32B ANP32E ANXA1 ANXA11 ANXA2 ANXA3 ANXA4 ANXA8 ANXA8L1 ANXA9 AP1M1 AP1M2 AP2M1 AP3M1 AP3M2 APEX1 API5 APMAP APOE APOL2 APRT ARCN1 ARF1 ARF3 ARF4 ARF5 ARFIP1 ARFIP2 ARG1 ARG2 ARHGDIA ARIH2 ARL2 ARL3 ARL8B ARMC1 ARMCX3 ARPC3 ARPC4 ARRB1 ATAD1 ATG3 ATP1B1 ATP1B3 ATP5F1C ATP5MF ATP5PD ATP5PO ATP6V1D ATP6V1E1 ATP6V1E2 AURKB AURKC B2M B3GAT3 BAG2 BCAP31 BCAS2 BDH2 BID BKGD BLVRA BLVRB BOLA2 BPNT1 BRIX1 BROX BSG BUB3 BUD31 BYSL BZW1 BZW2 C1QBP C7orf57 CA2 CA8 CACYBP CALR CAP1 CAP2 CAPG CAPNS1 CAPZA1 CAPZA2 CAPZB CASP7 CBR1 CBR3 CBS CCDC124 CCDC47 CCDC6 CCNB1 CCT3 CCT4 CCT5 CCT6A CDC123 CDC37 CDC42 CDC73 CDK4 CDK5 CDK6 CDKN2A CDKN2B CELF1 CENPH CFAP20 CFL1 CFL2 CHAF1B CHCHD3 CHMP4B CHORDC1 CHTOP CIAO1 CIAPIN1 CISD2 CKB CKM CLIC1 CLIC2 CLIC4 CMAS CMPK1 CNDP2 CNN3 CNPY2 COMMD3 COPS6 COPS7A COPS7B COPS8 COPZ1 CORO1B CORO1C COTL1 CPNE1 CPNE2 CPNE3 CPSF6 CPSF7 CRABP1 CRABP2 CRKL CRLF3 CRTAP CRYZ CRYZL1 CSK CSNK2A1 CSNK2A2 CSNK2A3 CSNK2B CSTB CSTF1 CSTF2 CTBP1 CTBP2 CTTN CWF19L1 CYB5R3 CYCS DAZAP1 DBNL DBT DCAF7 DCPH1 DCPS DCTN2 DCTN3 DCTN4 DCTPP1 DCXR DDAH1 DDI2 DDRGK1 DDT DDX19A DDX19B DDX25 DDX39B DDX47 DEK DENR DES DFFA DFFB DHODH DHRS4 DHRS7 DKC1 DLD DLST DNAAF10 DNAJA1 DNAJA2 DNAJB1 DNAJB11 DNAJB4 DNAJC17 DNAJC7 DNAJC8 DNPH1 DPCD DPH2 DPM3 DPYSL5 DRAP1 DRG1 DRG2 DSTN DTD1 DTYMK DUSP3 DYNC1LI1 DYNLL1 DYNLL2 DYNLT1 ECI2 EDC3 EDF1 EEF1A1 EEF1A2 EEF1B2 EEF1D EEF1E1 EHD4 EIF1 EIF1AX EIF1AY EIF2B1 EIF2B2 EIF2B3 EIF2S1 EIF2S3 EIF2S3B EIF3F EIF3G EIF3H EIF3I EIF3K EIF3M EIF4A1 EIF4A2 EIF4A3 EIF4E EIF4E2 EIF4H EIF5 EIF5A EIF5A2 EIF5AL1 EIF6 EIPR1 ELAVL1 ELOB EMC2 EMC8 EMD EMG1 ENO1 ENO2 ENOPH1 ERH ERLIN1 ERLIN2 ERO1A ERO1B ERP44 ESD ETF1 ETFB EXOSC1 EXOSC2 EXOSC3 EXOSC4 EXOSC5 EXOSC6 EXOSC7 EXOSC8 F8A1 FABP5 FAF2 FAM50A FAM50B FARSA FBL FEN1 FIS1 FKBP1A FKBP2 FKBP3 FKBP4 FKBP5 FKBP8 FLOT1 FLOT2 FN3KRP FSD1 FTO FTSJ1 FUCA1 G3BP1 G3BP2 GALK1 GALM GAPDH GAR1 GCLM GDI1 GDI2 GDPGP1 GET3 GFAP GFUS GGCT GGH GGPS1 GINS3 GINS4 GIPC1 GLOD4 GLRX3 GLUL GMFB GMFG GMPPA GMPPB GNAI2 GNAI3 GNAO1 GNAS GNAT1 GNAT2 GNAT3 GNPDA1 GNPDA2 GNPNAT1 GORASP2 GOSR1 GPKOW GPN1 GPS1 GRB2 GRHPR GRPEL1 GRSF1 GRWD1 GSK3A GSPT1 GSTK1 GSTM2 GSTM5 GSTO1 GSTP1 GTF2E1 GTF2F2 GTF3C5 H1-1 H1-4 H1-6 H2AC1 H2AC11 H2AC12 H2AC14 H2AC18 H2AC20 H2AC25 H2AC4 H2AC6 H2AC7 H2AJ H2AZ1 H2AZ2 H2BC10 H2BC12 H2BC12L H2BC13 H2BC14 H2BC15 H2BC17 H2BC18 H2BC21 H2BC26 H2BC3 H2BC5 H2BC9 H3-3A H3-4 H3-5 H3C1 H3C13 HADH HAX1 HCCS HDAC1 HDAC2 HDDC2 HDGF HDHD3 HEBP1 HIF1AN HIGD1A HINT1 HLA-A HLA-B HLA-C HLA-E HLA-G HMBS HMG20A HMGB1 HMGB2 HMGB3 HMGCS1 HMOX2 HNRNPA0 HNRNPA1L2 HNRNPA2B1 HNRNPA3 HNRNPAB HNRNPC HNRNPCL1 HNRNPCL2 HNRNPCL3 HNRNPCL4 HNRNPD HNRNPF HNRNPH1 HNRNPH2 HNRNPH3 HNRNPK HPF1 HPRT1 HRAS HSD17B11 HSDL1 HSDL2 HSPA13 HSPA14 HSPB1 HSPBP1 HSPD1 HSPE1 IBA57 IDH3A IFIT1 IFIT2 IFIT3 IFT27 ILF2 ILKAP IMPA1 IMPDH2 INA ISG20 ISOC1 ISOC2 IST1 ISYNA1 ITPA JMJD6 KCTD12 KPNA1 KPNA2 KPNA4 KRT17 KRT18 KRT222 KRT4 KRT71 KRT73 KRT74 KRT8 KRTAP1-1 KRTAP1-3 KRTAP1-5 KRTAP4-12 KRTAP4-5 KRTAP4-6 KRTAP4-7 LAMTOR1 LIN28B LIN7A LIN7B LIN7C LNPK LRPAP1 LRRC59 LSM2 LSM8 LUC7L2 LUC7L3 LYAR LYPLA1 LYPLA2 LYPLAL1 LZTFL1 MACROH2A1 MAP2K1 MAP2K2 MAPK1 MAPK3 MAPKAPK3 MAPRE1 MAPRE2 MAT1A MAT2A MAT2B MBD3 MCAT MDH1 MDH2 MEAK7 MESD METAP1 METTL1 MIF MLEC MMGT1 MOB1A MOB1B MPC1 MPG MPP1 MPST MRI1 MRPL11 MRPL12 MRPL13 MRPL15 MRPL17 MRPL23 MRPL28 MRPL38 MRPL39 MRPL4 MRPL53 MRPS16 MRPS17 MRPS18B MRPS23 MRPS30 MRPS31 MRPS33 MRPS34 MRPS35 MRPS7 MRTO4 MTAP MTARC1 MTCH2 MTHFD2 MYL12A MYL12B MYL9 NAA10 NAA11 NAA50 NAE1 NAMPT NANS NAP1L1 NAP1L4 NAPA NAPB NAPG NDUFA5 NDUFA6 NDUFA8 NDUFAF2 NDUFAF4 NDUFB10 NDUFB3 NDUFB4 NDUFS5 NDUFV1 NEDD8 NGDN NHERF1 NIT2 NMD3 NME1 NME2 NMT1 NMT2 NOC4L NONO NOSIP NPC2 NPM1 NPM3 NRAS NSFL1C NSMCE3 NT5C3A NTMT1 NTPCR NUCB2 NUDC NUDT19 NUDT21 NUDT5 NUDT9 NUP35 NUP37 NUP43 NUP50 NUP54 NUP62 NXN OAT OCIAD1 OLA1 OSTF1 OTUB1 OXCT1 OXSR1 P4HA1 P4HA2 P4HB PA2G4 PAAF1 PABPC4L PAFAH1B1 PAFAH1B2 PAFAH1B3 PAIP1 PAK1 PAK2 PAM16 PARK7 PBK PCBP1 PCBP2 PCBP3 PCBP4 PCMT1 PCNA PCYT1A PCYT1B PDCD10 PDCD4 PDCD5 PDHA1 PDHA2 PDIA3 PDIA6 PDLIM1 PDXK PDXP PEBP1 PEF1 PEPD PFDN2 PFDN5 PFN1 PGAM5 PGK1 PGK2 PGLS PGM1 PGM3 PGP PGRMC1 PGRMC2 PHB1 PHB2 PHF6 PIN1 PIN4 PIP4K2C PITPNA PITPNB PKM PLIN2 PLIN3 PLRG1 PMM2 PNKP PNP POFUT1 POFUT2 POGLUT3 POLB POLD2 POLDIP3 POLR1C POLR2C POLR2H POLR3C PON2 POTEA PPA1 PPAT PPCS PPIA PPIAL4A PPIAL4C PPIAL4D PPIAL4E PPIAL4F PPIAL4G PPID PPIL4 PPM1F PPME1 PPOX PPP1CA PPP1CB PPP1CC PPP1R7 PPP1R8 PPP2CA PPP2CB PPP2R2A PPP2R2B PPP2R2C PPP2R2D PPP5C PPP6C PPT1 PRDX1 PRDX2 PRDX6 PREB PRIM1 PRKACA PRKACB PRKAG1 PRKAR1A PRKAR2A PRKRA PRMT1 PRMT3 PRPF19 PRPF4 PRPH PRPS1 PRPS2 PRPSAP1 PRPSAP2 PRRC1 PRXL2A PSAT1 PSMA1 PSMA2 PSMA3 PSMA4 PSMA5 PSMA6 PSMA7 PSMA8 PSMB2 PSMB3 PSMB6 PSMB7 PSMC1 PSMC2 PSMC3 PSMC4 PSMC5 PSMD10 PSMD11 PSMD12 PSMD13 PSMD14 PSMD3 PSMD4 PSMD6 PSMD7 PSMD9 PSME1 PSME2 PSME3 PSMF1 PSMG1 PSMG2 PSMG3 PSPC1 PSPH PTER PTGES3 PTPA PTPN1 PTRH2 PUF60 PURA PYCR1 PYCR2 PYCR3 QDPR QKI QPRT QTRT2 RAB10 RAB11A RAB11B RAB13 RAB14 RAB18 RAB1A RAB1B RAB21 RAB25 RAB2A RAB35 RAB39A RAB3D RAB4A RAB5B RAB5C RAB6A RAB6B RAB7A RAB9A RAB9B RAC1 RAC2 RAC3 RAD23B RAE1 RALA RALB RALY RAN RANBP1 RAP1A RAP1B RAP2A RAP2B RAP2C RBBP4 RBBP5 RBBP7 RBFOX1 RBFOX2 RBM17 RBM22 RBM3 RBM4 RBM8A RBMX RBMXL1 RBMXL2 RCC1 RCC2 RCL1 RCOR1 RCOR3 RDH13 RDH14 RFC2 RFC3 RFC4 RFC5 RHOA RHOQ RIC8A RIC8B RIMOC1 RIOX2 RNASEH2A RNASEH2C RNF114 RNF2 RNMT RP2 RPA2 RPF2 RPL10 RPL10A RPL10L RPL11 RPL12 RPL13A RPL14 RPL15 RPL17 RPL18 RPL18A RPL19 RPL21 RPL22 RPL23 RPL23A RPL24 RPL26 RPL27 RPL27A RPL28 RPL29 RPL3 RPL30 RPL31 RPL32 RPL34 RPL35A RPL36A RPL36AL RPL37A RPL38 RPL3L RPL4 RPL5 RPL6 RPL7 RPL8 RPL9 RPLP0 RPRD1A RPS11 RPS12 RPS13 RPS15A RPS17 RPS18 RPS19 RPS2 RPS20 RPS23 RPS24 RPS25 RPS26 RPS27 RPS28 RPS3 RPS3A RPS4X RPS4Y1 RPS4Y2 RPS5 RPS6 RPS7 RPS8 RPS9 RPSA RRM2 RRP1 RRP15 RRP8 RRP9 RTCA RTCB RTRAF RUVBL1 RUVBL2 SAE1 SAMM50 SAR1A SAR1B SARNP SBDS SCLY SCRN1 SDCBP SEC13 SEC22B SEC61B SEC62 SEH1L SELENBP1 SEPHS1 SEPHS2 SEPTIN11 SEPTIN14 SEPTIN2 SEPTIN6 SEPTIN7 SERBP1 SERPINB1 SERPINB3 SERPINB4 SERPINB5 SERPINB6 SERPINB9 SERPINH1 SERPINI2 SET SETSIP SF3B4 SF3B6 SGTA SH3BGRL SH3GL1 SH3GL2 SH3GLB1 SKIC8 SLIRP SMARCE1 SMN1 SNAP29 SNAPIN SNCG SNRNP40 SNRPA SNRPA1 SNRPB SNRPB2 SNRPD1 SNRPD2 SNRPD3 SNRPF SNRPN SNU13 SNX5 SNX6 SORD SPC24 SPCS3 SPR SPTLC1 SRM SRP14 SRP19 SRP9 SRPRB SRSF1 SRSF2 SRSF3 SRSF6 SRSF7 SRSF8 SRSF9 SSB SSR1 SSU72 ST13 STAMBP STK24 STK25 STK26 STOML2 STRAP STUB1 STX12 STX18 STX4 SUB1 SUGT1 SULT2B1 SUMO2 SUMO3 SUMO4 SYF2 SYNJ2BP TAB1 TAGLN2 TAGLN3 TALDO1 TARDBP TAX1BP3 TBCA TBCB TCEA1 TCEA2 TCP1 TERF2IP TFB1M TFCP2 TFG THOC3 THOC6 THUMPD1 THUMPD3 TIA1 TIAL1 TIMM17B TIMM50 TIPRL TK1 TMED4 TMED7 TMED9 TMOD3 TMPO TMX1 TMX3 TOLLIP TOMM34 TOR1A TP53 TP53RK TPD52 TPD52L2 TPM3 TPRKB TPT1 TRA2B TRAPPC3 TRIP13 TRIP6 TRMT112 TRMT6 TSLIG3A TSLIG3B TSN TSNAX TST TTC1 TTC4 TTC9C TUBA1A TUBA1B TUBA1C TUBA3E TUBA4A TUBAL3 TUBB TUBB2B TUBB3 TUBB4A TUBB4B TUBB6 TUBB8 TUBB8B TWF1 TWF2 TXN TXNDC12 TXNDC17 TXNDC5 TXNDC9 TXNL1 TXNRD2 U2AF1 U2AF1L4 U2AF2 UAP1 UBA5 UBE2I UBE2K UBE2L3 UBE2M UBE2S UBE2V2 UBL4A UBLCP1 UBP1 UBXN4 UCHL1 UCHL5 UCK2 UFC1 UFD1 UGDH UMPS UNC119B UPF3B UQCC2 UQCRB UQCRQ UROD USP14 UTP15 VAMP7 VAPA VAPB VASP VAT1 VBP1 VDAC1 VDAC2 VDAC3 VIM VPS25 VPS26A VPS29 VPS4A VPS4B VRK1 VTA1 WARS1 WDR12 WDR5 WDR73 WDR77 WDR82 YARS1 YBX1 YEATS4 YKT6 YPEL5 YWHAB YWHAE YWHAG YWHAH YWHAQ YWHAZ ZFPL1 ZNF207 ZRANB2
Column: CB-003-D2CB00179A-s003.xlsx-5-Gene_name

Paper: PMC9627732 (part 2 of 2)
